Paper: PMC9504735
Source: Rummagene, which extracts columns of genes from supplementary tables. Genes are given as human symbols even where the study used another organism, and not in the table's order.

Column: jcm-11-05405.nxml--Type_of_Molecule
Caption: or/and IL10 or/and TNFα. The exact distribution of the individual cytokines is shown in **Table 3**  Distribution of the cytokine profile in the serum of pSS patientsIL-5IL-13IL-2IL-6IL-10TNFαIFNγ
Genes (5): IL10, IL6, IL13, IL5, IL2
